Source: Rummagene, which extracts columns of genes from supplementary tables. Genes are given as human symbols even where the study used another organism, and not in the table's order.

Genes (6): GAPDH, ICAM1, IL6, KLF4, PECAM1, VCAM1
Column: nihpp-2023.10.11.561959v1.nxml--Probe_Name
Caption: ICAM1IL6PECAM1VCAM1KLF4GAPDH

Paper: PMC10614786
